Paper: PMC6739105 (part 5 of 20)
Gene lists read by software from the paper's tables and supplementary files (Rummagene). Names were converted to human gene symbols, whatever the organism studied; row order is not kept.

Column: aau4139_Table_S2.xlsx-CMCFinalOut-Unnamed_51
Caption: Table S2
Genes (1977): AAR2, ABCC5, ABCD2, ABCE1, ABCF1, ABCG4, ABHD2, ABHD3, ABI2, ABL2, ABLIM2, ACAD8, ACADSB, ACBD7, ACOX1, ACP1, ACSL1, ACSL6, ACSM5, ACSS1, ACTR1A, ACTR2, ADAM19, ADAM9, ADAMTS9, ADAR, ADCY1, ADCY9, ADD3, ADGRA1, ADGRG1, ADGRV1, ADH1B, ADO, ADRM1, AEBP2, AEN, AFAP1, AFG2A, AFTPH, AGAP2, AGFG1, AGGF1, AGO3, AGPAT1, AGRN, AHCYL1, AHCYL2, AHNAK2, AIDA, AIF1L, AIFM3, AK5, AKAP13, AKAP19, AKAP5, AKIRIN1, ALCAM, ALDH1A3, ALDH7A1, ALG5, ALS2CL, AMER2, AMER3, AMFR, AMIGO1, AMIGO2, AMY2B, ANAPC2, ANAPC7, ANGEL2, ANK3, ANKH, ANKRD11, ANKRD40, ANKRD62, ANO5, ANO6, ANXA6, AP1G1, AP1S2, AP2A1, AP2M1, AP3S1, API5, APOD, APOL6, APOOL, APP, APPL2, ARF4, ARFGAP2, ARFIP1, ARHGAP26, ARHGAP32, ARHGEF28, ARHGEF3, ARHGEF6, ARID5B, ARIH1, ARK2N, ARL13B, ARL2, ARL4D, ARL5A, ARL5B, ARL6IP5, ARL8A, ARMCX6, ARPC2, ARPC4, ARPIN, ARPP19, ARRB1, ARSI, ARSJ, ASAP2, ASF1A, ASMTL, ASPDH, ASPNAT, ASRGL1, ATCAY, ATF7, ATF7IP, ATG13, ATG7, ATG9A, ATL1, ATM, ATMIN, ATOH7, ATP10D, ATP1B1, ATP2A2, ATP2B2, ATP5F1A, ATP5F1C, ATP5MG, ATP5PD, ATP6AP2, ATP6V0A2, ATP6V1B2, ATP6V1G1, ATP6V1G2, ATR, ATRAID, ATXN1L, ATXN7L3B, AURKAIP1, B3GALNT1, B4GALT6, BACE1, BACE2, BAG3, BAG5, BAIAP2, BANP, BBIP1, BBLN, BCAP31, BCLAF3, BCOR, BDNF, BEGAIN, BEND5, BEX2, BLCAP, BLM, BLOC1S1, BMI1, BMS1, BNIP2, BORCS7, BORCS8, BPTF, BRAF, BRCC3, BRD10, BRD2, BRD3OS, BRF1, BRI3BP, BRIP1, BRMS1, BROX, BRPF1, BRSK2, BSCL2, BSDC1, BSG, BSN, BTBD6, BTD, BTF3L4, BUB3, BZW2, C12orf75, C14orf119, C14orf132, C18orf32, C19orf47, C1QL3, C1QTNF6, C1S, C2CD2, C2CD3, C2orf72, C3orf70, C4orf36, C4orf50, C6orf120, CAB39, CABP1, CACNA1A, CACNA1H, CACNB3, CACNB4, CACYBP, CADM2, CADPS, CALM2, CALM3, CALN1, CALR, CAMK1D, CAMK2G, CAMK2N1, CAMKK2, CAMKV, CAP1, CAPN5, CAPN7, CAPZA2, CARHSP1, CARNMT1, CARNS1, CAST, CATSPERE, CBLN2, CBR3, CCDC106, CCDC126, CCDC14, CCDC174, CCDC186, CCDC25, CCDC51, CCDC7, CCK, CCL28, CCNE2, CCNG2, CCNH, CCNL1, CCNL2, CCNYL1, CCPG1, CCT3, CCT6A, CCT7, CCT8, CD163, CD2BP2, CD47, CDC42EP3, CDC42SE1, CDC42SE2, CDH11, CDH13, CDK5, CDK5R1, CEBPG, CEBPZOS, CENATAC, CEND1, CEP170, CERCAM, CERS1, CERS2, CERS6, CFAP36, CFAP44, CFAP58, CFI, CFL1, CGGBP1, CHAMP1, CHCHD6, CHD2, CHD5, CHD7, CHIC1, CHID1, CHKA, CHM, CHML, CHMP7, CHP1, CHRM1, CHRNB1, CHST6, CIART, CIBAR1, CIPC, CIRSR, CISD2, CITED2, CKAP5, CLASP2, CLIC1, CLIC4, CLIP1, CLIP2, CLK2, CLK3, CLN8, CLSTN1, CLSTN3, CNGA3, CNIH2, CNKSR2, CNOT10, CNOT6L, CNOT9, CNTN2, CNTNAP2, COA3, COA4, COG1, COG3, COG5, COL11A2, COL24A1, COL5A2, COLEC12, COP1, COPB1, COPB2, COPRS, COPS2, COQ4, CORO6, COX14, COX18, COX5A, COX6B1, COX6C, COX8A, CPEB1, CPLX1, CPLX2, CPNE9, CPSF2, CREG2, CRELD1, CRPPA, CRTAP, CRYL1, CSGALNACT2, CSMD1, CSMD3, CSNK1E, CSPG4, CSRNP3, CSRP1, CSTB, CSTF2T, CTDSPL, CTDSPL2, CTNNA3, CTR9, CTSL, CWC15, CXADR, CXXC4, CYB5A, CYCS, CYP4V2, CYP7B1, CYRIA, CYSTM1, CYYR1, DAAM2, DAB1, DAPK1, DAXX, DBI, DBT, DCAF12, DCAF8, DCDC2, DCLK3, DCP2, DCTN2, DCTN3, DCTN5, DCUN1D2, DDAH1, DDI2, DDIT3, DDN, DDX19B, DDX23, DDX28, DDX3X, DDX42, DDX51, DEAF1, DEDD2, DEGS1, DENND4A, DENND5B, DGKZ, DHRS3, DHX30, DHX36, DIPK2A, DIRAS1, DIRAS2, DISP1, DLC1, DLGAP1, DLL1, DMRTA1, DMTF1, DMXL1, DNAAF2, DNAJB14, DNAJB4, DNAJC13, DNAJC14, DNAJC19, DNER, DOCK5, DOK6, DOLPP1, DPCD, DPF2, DPH3, DPP3, DPP4, DPP7, DPYD, DPYSL5, DRAP1, DRG1, DSEL, DST, DUSP19, DUSP26, DYM, DYNC1I1, DYNC1LI2, DYNC2H1, DYNLT2B, DYRK3, DZIP1, DZIP3, ECHS1, ECM1, EDIL3, EEF1A1, EEIG2, EFCAB14, EFNA5, EGFL7, EGFR, EIF3H, EIF3K, EIF4E, EIF4EBP2, EIF4ENIF1, EIF4H, EIF5B, ELAPOR2, ELAVL3, ELAVL4, ELFN1, ELOC, ELOVL4, ELP5, EMC10, EMC7, EME2, EML6, ENHO, ENOSF1, ENOX2, ENPP2, ENPP6, ENSA, ENTPD1, ENTPD4, EP400, EPC2, EPHX4, EPM2AIP1, ERBB4, ERI3, ESRRA, ESRRG, ETFA, ETFRF1, ETNK1, ETV5, EXOC6B, EXTL1, EXTL2, FABP5, FAF1, FAM107A, FAM110B, FAM110C, FAM120C, FAM131A, FAM161B, FAM162B, FAM168B, FAM169A, FAM171A1, FAM204A, FAM216A, FAM217B, FAM219A, FAM220A, FAM241A, FAM81A, FAM8A1, FANCC, FARP1, FASN, FASTKD3, FASTKD5, FAT3, FAU, FBXL18, FBXO21, FBXO28, FBXO32, FBXO45, FBXO9, FDX1, FDX2, FEZ1, FEZF2, FGF17, FGF2, FHIP2A, FICD, FLCN, FLII, FLOT1, FMN1, FMNL2, FNBP1L, FOCAD, FOXG1, FOXK1, FOXK2, FOXO3, FOXO4, FRMD3, FRRS1L, FSD1, FTH1, FTO, FUBP1, FUT9, FZD1, GABARAP, GABARAPL1, GABPB2, GABRA5, GABRB1, GABRB3, GALNT1, GALNT11, GAP43, GAPDH, GAPVD1, GAREM1, GARNL3, GART, GAS2L1, GASK1B, GATAD1, GCSH, GDI1, GEM, GEN1, GET1, GET3, GFPT1, GGTA1, GHDC, GHITM, GIGYF2, GJC1, GKAP1, GLIS1, GLRA3, GLRX5, GLUD2, GLUL, GMPS, GNB2, GNE, GNG2, GNG3, GNG7, GNL2, GNL3, GNPAT, GNS, GOLGA2, GOLGA7B, GOLM2, GOT2, GPAT3, GPATCH11, GPBP1L1, GPD1, GPD1L, GPN1, GPR107, GPR12, GPR137C, GPR155, GPR158, GPR17, GPR173, GPR180, GPR19, GPR27, GPR34, GPR88, GPRASP3, GPRC5B, GPRC5C, GPRIN1, GPRIN3, GPS1, GPT2, GRB14, GRIA4, GRIK1, GRIK3, GRIN1, GRIN2A, GRINA, GRK2, GRK5, GRM1, GRM5, GRM7, GRPEL2, GRSF1, GSE1, GSTA4, GSTK1, GTF2H1, GUSB, H1-2, H2AX, H2AZ1, H2BC12, H2BC18, H2BC21, H2BC4, H2BC5, HACD2, HAPSTR1, HAUS7, HAX1, HBP1, HCN1, HDAC11, HDGF, HDGFL2, HDIP1, HECTD2, HECTD4, HELLS, HELZ, HERC3, HES5, HES6, HHIP, HID1, HIF3A, HINFP, HINT1, HIPK1, HMBOX1, HMGN1, HMGN2, HNRNPA0, HNRNPAB, HNRNPF, HNRNPH1, HNRNPU, HNRNPUL2, HOOK3, HOPX, HPS3, HPSE2, HR, HRH1, HSD11B1L, HSP90B1, HSPA12A, HSPA1B, HSPA4, HSPA4L, HTR1E, HTR1F, HUNK, HUS1, HYCC2, HYOU1, IARS1, IER3IP1, IER5, IFFO2, IFIT1, IFNAR1, IFT70B, IGF2R, IGFBP6, IGIP, IGSF11, ILF2, IMP3, INA, INF2, ING5, INSYN1, INSYN2A, INTS1, IP6K1, IPO7, IPO9, IRF2BP1, IRF2BP2, IRGQ, IRS1, ISCA1, ITFG1, ITGA1, ITSN1, ITSN2, JAK1, JAKMIP2, JAKMIP3, JAM3, JAZF1, JCAD, JPH3, JTB, KANSL1L, KBTBD11, KBTBD8, KCMF1, KCNA2, KCNC2, KCNH3, KCNH7, KCNIP4, KCNJ10, KCNK12, KCNK3, KCNMB2, KCNMB4, KCNT2, KCNV2, KCTD13, KCTD16, KCTD7, KCTD8, KDELR2, KDM2A, KDM4D, KDM5C, KEL, KGD4, KIAA0232, KIAA0408, KIAA0513, KIAA0753, KIAA0825, KIAA1143, KIAA1328, KIAA1586, KIF1A, KIF21B, KIF5B, KIFBP, KLC4, KLHDC2, KLHL14, KLHL15, KLHL18, KLHL21, KLHL25, KLHL26, KLHL28, KLHL32, KMT2D, KNDC1, KPNA4, KPNA5, KRABD5, KRT10, KRTCAP2, KYAT1, L3MBTL4, LAGE3, LAMA2, LAMP1, LAMP5, LAMTOR4, LANCL3, LARP1, LARP4, LARP6, LASP1NB, LATS1, LBHD1, LBR, LCA5, LCOR, LCORL, LDB2, LDHA, LDLRAD4, LEMD2, LEMD3, LENG8, LETM1, LHFPL3, LIFR, LIG4, LIMK2, LMNB2, LMO4, LONRF1, LONRF2, LONRF3, LPCAT4, LPGAT1, LPL, LPP, LRATD1, LRCH3, LRFN4, LRFN5, LRP1B, LRP8, LRRC45, LRRC57, LRRN2, LRRTM3, LSM1, LTN1, LUC7L2, LUZP1, LUZP2, LY6E, LYRM9, LZIC, LZTFL1, MACIR, MACROD2, MAFG, MAFK, MAGED1, MAGEE1, MAGEF1, MAGEH1, MAGI2, MAGOH, MAK16, MAL, MAN1B1, MAN2A2, MANF, MAP2K2, MAP3K2, MAP3K5, MAP4K2, MAP6, MAP6D1, MAP7, MAP9, MAPK11, MAPK1IP1L, MAPK4, MAPT, MARCHF1, MARCHF4, MARCHF7, MARCKSL1, MAT2A, MBD5, MBIP, MCC, MCFD2, MCHR2, MCMBP, MCPH1, MCRIP1, MCRIP2, MCRS1, MCTP1, MCTS1, MDGA2, MDH2, MDM2, MEAF6, MECP2, MED12, MED19, MED27, MEGF10, MEIS1, MEPE, MEX3C, MEX3D, MFAP1, MFAP3L, MFHAS1, MFN1, MFSD12, MFSD8, MGA, MGAT5, MGAT5B, MIA3, MICAL3, MICU3, MID1IP1, MIER1, MIGA1, MLLT1, MLLT3, MMP16, MMP17, MMUT, MOAP1, MOCS2, MOG, MORC2, MOV10, MPDU1, MPHOSPH8, MPI, MPP1, MPP7, MRFAP1, MROH7, MRPL11, MRPL13, MRPL15, MRPL33, MRPL34, MRPL41, MRPL49, MRPL55, MRPL57, MRPL58, MRPL9, MRPS16, MRPS17, MRPS6, MRRF, MRTFB, MSL2, MSRB2, MTA2, MTBP, MTCH1, MTCL1, MTFP1, MTHFR, MTMR10, MTRFR, MTX2, MVB12B, MYBL1, MYBPC1, MYCN, MYL12B, MYL3, MYO18A, MYO6, MYORG, MYRIP, MZT1, MZT2B, NAA20, NACAD, NADK2, NAE1, NAP1L2, NAP1L3, NAPG, NASP, NBEA, NBR1, NCAM1, NCBP1, NCEH1, NCK1, NCOR1, NCOR2, NDUFAF1, NDUFB11, NDUFB5, NDUFB6, NDUFC2, NDUFS4, NDUFS5, NDUFV1, NEGR1, NELFB, NELFE, NEMF, NEMP2, NETO1, NETO2, NEURL1B, NEUROD1, NF1, NFIA, NFIC, NFS1, NFU1, NFXL1, NHLRC2, NHP2, NHSL3, NIBAN2, NICOL1, NINJ2, NIPA1, NIPA2, NIPBL, NKAIN2, NKAIN3, NKX3-1, NLGN1, NLGN3, NME1, NME2, NME6, NMT1, NMT2, NNMT, NOC2L, NOL9, NONO, NOP9, NOTCH1, NOTCH2, NPAS3, NPC1, NPM1, NPTN, NPTXR, NQO1, NR2F1, NR3C2, NR4A2, NRAS, NRBP2, NRG3, NRIP1, NRSN1, NSA2, NSD1, NSG1, NSMCE1, NSMCE3, NTMT1, NTNG1, NTNG2, NTRK3, NTSR2, NUDT11, NUDT16L1, NUDT4, NUDT6, NUDT9, NUP155, NUP214, NUP58, NWD1, NWD2, NXPE3, NXPH3, OAF, OAZ2, OGA, OGT, OLFML2A, OLIG1, OPCML, OSBP2, OSBPL1A, OST4, OTUB1, OTUD1, OTUD6B, P2RY1, P4HTM, PA2G4, PACRGL, PACS2, PAICS, PAK1, PANK4, PAPSS1, PAQR3, PAQR6, PAQR8, PAQR9, PARD6G, PARN, PARP6, PATJ, PBOV1, PBRM1, PBX3, PCCA, PCDH1, PCDH9, PCDHGC4, PCDHGC5, PCGF3, PCGF5, PCGF6, PCLO, PCMTD1, PCNX3, PCYT2, PDE12, PDE4B, PDE6D, PDE7B, PDIK1L, PDP1, PDZD8, PEA15, PEF1, PEG10, PER1, PET100, PEX10, PEX13, PEX26, PGAM1, PGAM5, PGAP1, PGAP4, PGBD2, PGD, PGM2L1, PGRMC2, PHB1, PHB2, PHF8, PHYHIP, PI4K2A, PID1, PIDD1, PIF1, PIK3R4, PIP4P2, PIP5K1C, PITPNA, PITPNB, PITPNC1, PJA2, PKIA, PLA2G5, PLA2G7, PLCB1, PLCB3, PLCD4, PLCXD3, PLD5, PLEKHG5, PLEKHM3, PLIN4, PLPBP, PLPP7, PLXNA4, PLXNB3, PLXNC1, PMP2, PMPCA, PNISR, PNMA1, PNMA3, PNMA8A, PNMA8B, PNRC1, POGK, POLR2A, POLR2K, POMP, POU3F2, POU3F3, PPARA, PPARG, PPFIA2, PPFIA3, PPFIA4, PPIA, PPIB, PPID, PPIG, PPIP5K1, PPM1B, PPM1J, PPME1, PPP1CA, PPP1CC, PPP1R14C, PPP1R15B, PPP1R16A, PPP1R1A, PPP1R2, PPP2R1B, PPP2R2A, PPP3R1, PPP4C, PPP4R2, PPRC1, PPT1, PPTC7, PRDM5, PRDX3, PREPL, PRICKLE2, PRKCA, PRKCB, PRKCE, PRKCSH, PRKD1, PRKDC, PRKN, PRMT6, PRNP, PRPF39, PRPF8, PRR14L, PRRC2A, PRSS23, PSD3, PSENEN, PSIP1, PSMA5, PSMB10, PSMB4, PSMC2, PSMC3, PSMD1, PSMD12, PSMG3, PTBP2, PTCD3, PTCHD4, PTER, PTGES2, PTK2, PTMA, PTP4A2, PTPN14, PTPN9, PTRH2, PTRHD1, PUF60, PURB, PXYLP1, R3HCC1L, R3HDM2, RAB11B, RAB15, RAB1B, RAB30, RAB31, RAB3C, RAB4A, RAB5A, RABL3, RAC1, RACK1, RAD21, RALY, RAMP1, RANBP2, RANBP6, RASA1, RASA3, RASGEF1A, RASGRP3, RASSF3, RAVER2, RBIS, RBM12B, RBM15, RBM17, RBP4, RBPJ, RC3H1, RCCD1, RCHY1, RELCH, REPS2, RER1, RERE, RESF1, RETREG1, RFTN2, RFX7, RGS19, RGS7, RGS7BP, RHOC, RHPN2, RIC3, RIC8A, RICTOR, RIMKLB, RIMOC1, RIMS2, RIT2, RLIM, RMND5A, RMP64, RNASE1, RNF139, RNF150, RNF157, RNF169, RNF187, RNF207, RNF213, RNF220, RNF227, RNF25, RNF34, RNF44, RNF5, RNPC3, RNPS1, RPL13, RPL13A, RPL15, RPL22, RPL23A, RPL27A, RPL32, RPL35A, RPL37A, RPL39, RPL4, RPLP1, RPN1, RPP25L, RPRD2, RPRM, RPS15, RPS19BP1, RPS27A, RPS29, RPS4X, RPS6KA1, RPS6KA3, RPS7, RPUSD4, RRAGA, RSAD1, RSL1D1, RSPRY1, RTKN2, RTL5, RTL6, RTL8C, RTN4IP1, RTP5, RUNDC1, RUSC1, RUSC2, RUVBL1, RXFP1, RYBP, RYK, RYR2, S100A1, S100A13, S1PR1, S1PR5, SACM1L, SACS, SAMD12, SAMD8, SAMD9, SANBR, SAP18, SAP30, SAP30BP, SAP30L, SAPCD2, SBDS, SBK1, SBNO1, SCAF4, SCAF8, SCAI, SCAMP5, SCAND1, SCAPER, SCN3B, SCN4B, SCN5A, SCN8A, SCOC, SCRG1, SCRIB, SCYL2, SDC2, SDC3, SDCBP, SDE2, SDHD, SDSL, SELENOF, SELENOH, SELENOP, SELENOT, SEMA3E, SEMA4A, SEMA6B, SENP3, SENP5, SEPHS2, SEPTIN11, SEPTIN5, SEPTIN7, SERF2, SERINC3, SERP2, SERPINB8, SERPINF1, SERPINI1, SESN3, SETBP1, SETD2, SETD7, SETX, SEZ6L2, SF3A3, SF3B3, SFMBT2, SGCE, SGMS1, SGPP1, SGSM1, SGSM2, SH2D1B, SH2D5, SH3BGRL2, SH3RF3, SHC3, SHISA7, SHQ1, SHROOM1, SIK2, SIK3, SIN3A, SIN3B, SIPA1L1, SIRPA, SKA2, SLBP, SLC14A1, SLC16A14, SLC16A2, SLC16A9, SLC22A25, SLC25A16, SLC25A29, SLC25A37, SLC25A38, SLC25A44, SLC27A3, SLC2A6, SLC33A2, SLC35B4, SLC35C1, SLC35E3, SLC35F3, SLC35F6, SLC36A4, SLC38A2, SLC38A3, SLC46A3, SLC4A10, SLC4A1AP, SLC4A2, SLC71A1, SLC71A2, SLC9A6, SLC9A9, SLC9B2, SLCO1C1, SLITRK1, SLITRK5, SLMAP, SMAD2, SMAD4, SMARCA5, SMARCC2, SMG5, SMIM10L2A, SMIM14, SMIM15, SMIM26, SMIM29, SMIM30, SMIM43, SMOC1, SNAP47, SNCG, SNF8, SNN, SNRNP48, SNRPD1, SNRPE, SNTB2, SNX27, SNX30, SNX32, SOCS3, SOCS4, SOHLH1, SORCS2, SOWAHA, SOX2, SP1, SP3, SP9, SPACA6, SPATA2, SPATA2L, SPIDR, SPMIP6, SPOCK3, SPOPL, SPPL3, SPRY1, SPRY3, SPRYD3, SPRYD7, SPTY2D1, SRC, SRGAP1, SRGAP2B, SRP14, SRP9, SRPK2, SRSF12, SRSF2, SSR2, SSR4, SST, ST6GALNAC6, ST8SIA3, STAC2, STAT2, STAT5B, STEAP2, STK36, STMN3, STOX2, STRBP, STUM, STX3, STXBP5, STXBP5L, SULT4A1, SUMO2, SUPT4H1, SUPT7L, SURF2, SV2A, SV2B, SVEP1, SVOP, SWAP70, SYCP2, SYMPK, SYNCRIP, SYNGAP1, SYNJ1, SYNJ2BP, SYNPO, SYNPO2, SYT12, SYT9, TACC1, TACR3, TADA3, TAF12, TAF13, TAF1D, TAF7, TAFA2, TAGLN3, TALDO1, TAPBP, TAPT1, TASOR, TBC1D10B, TBC1D24, TBC1D5, TBC1D9B, TBL1XR1, TBL3, TCEA1, TCEAL1, TCEAL7, TCEAL8, TCEAL9, TCF25, TCF4, TCIM, TEAD1, TECPR1, TECPR2, TENM3, TENM4, TERF1, TERF2IP, TGFBR3L, THAP5, THAP7, THBS1, THRB, THTPA, THY1, THYN1, TIAL1, TIMM8B, TIPARP, TJP2, TK2, TLCD4, TLE1, TLK1, TLN1, TLN2, TLNRD1, TLR2, TLR4, TM2D2, TMBIM6, TMCC1, TMED10, TMED3, TMED7, TMEM121B, TMEM123, TMEM126A, TMEM126B, TMEM127, TMEM129, TMEM130, TMEM132B, TMEM135, TMEM150C, TMEM161B, TMEM167A, TMEM167B, TMEM170B, TMEM178B, TMEM183A, TMEM184C, TMEM192, TMEM196, TMEM200C, TMEM256, TMEM41B, TMEM63A, TMEM64, TMEM70, TMEM86A, TMEM9B, TMF1, TMLHE, TMOD1, TMOD2, TMX2, TMX3, TNIP2, TNRC18, TNXB, TOGARAM1, TOMM20, TOMM40L, TOMM7, TOMM70, TOP1, TOPBP1, TOPORS, TOR1AIP2, TOX, TP53, TP53I11, TPP1, TRA2A, TRA2B, TRAF6, TRAK1, TRAPPC10, TRAPPC11, TRAPPC6B, TRAPPC8, TRIM13, TRIM16, TRIM32, TRIM33, TRIM5, TRIP12, TRIQK, TRMT1, TRMT5, TRMT9B, TRNP1, TRPC3, TRUB1, TRUB2, TSC22D2, TSLIG2, TSPAN3, TSPAN5, TSPYL2, TSPYL5, TTC14, TTC9B, TTC9C, TTYH1, TUBB, TUBB3, TUFM, TXNRD1, TXNRD3, UAP1L1, UBA52, UBAP1, UBAP2L, UBASH3B, UBC, UBE2B, UBE2D2, UBE2F, UBE2H, UBE2J1, UBE2M, UBE2N, UBE2O, UBE2V2, UBE2Z, UBE3B, UBQLN2, UBXN2B, UBXN7, UGGT1, UGP2, UHMK1, ULK1, ULK3, UNC119B, UNC13B, UNC45A, UPF3A, UQCRB, UQCRFS1, UQCRQ, URM1, UROD, USF1, USP1, USP19, USP32, USP37, USP38, USP39, USP47, USP49, USP51, USP53, USP54, USP6NL, USP7, USP9X, UTP4, UVRAG, VAMP1, VANGL2, VARS1, VAT1L, VCPIP1, VDAC2, VIPAS39, VIRMA, VKORC1L1, VOPP1, VPS13A, VPS36, VPS37A, VPS39, VPS4A, VPS52, VPS8, VSIG10, VSTM2A, VWA3A, VXN, WBP1, WDHD1, WDR17, WDR26, WDR43, WDR44, WDR73, WDR82, WIF1, WIPF2, WNK3, WSB2, XPNPEP3, XPO4, XPO6, XPR1, XRCC6, XTBD1, YAP1, YIPF5, YIPF6, YJEFN3, YME1L1, YPEL2, YTHDF2, YTHDF3, YWHAG, YWHAQ, ZBED5, ZBED6, ZBED8L, ZBTB1, ZBTB10, ZBTB14, ZBTB18, ZBTB20, ZBTB21, ZBTB40, ZBTB44, ZBTB5, ZBTB6, ZBTB7B, ZBTB7C, ZC3H11D, ZC3H6, ZCCHC14, ZCCHC18, ZCRB1, ZDBF2, ZDHHC14, ZDHHC17, ZDHHC21, ZDHHC22, ZDHHC3, ZDHHC5, ZDHHC9, ZEB1, ZFAND2A, ZFAND3, ZFP1, ZFP62, ZFTA, ZFYVE19, ZGPAT, ZIC1, ZIK1, ZKSCAN8, ZMAT1, ZMAT2, ZMAT3, ZMYM4, ZNF10, ZNF12, ZNF138, ZNF140, ZNF146, ZNF17, ZNF226, ZNF235, ZNF24, ZNF254, ZNF26, ZNF260, ZNF28, ZNF280D, ZNF3, ZNF30, ZNF318, ZNF326, ZNF347, ZNF35, ZNF358, ZNF394, ZNF397, ZNF420, ZNF439, ZNF441, ZNF454, ZNF493, ZNF512B, ZNF518B, ZNF525, ZNF544, ZNF546, ZNF555, ZNF562, ZNF567, ZNF585B, ZNF594, ZNF606, ZNF609, ZNF623, ZNF624, ZNF641, ZNF654, ZNF655, ZNF664, ZNF672, ZNF675, ZNF687, ZNF689, ZNF700, ZNF704, ZNF708, ZNF710, ZNF740, ZNF747, ZNF774, ZNF780A, ZNF787, ZNF791, ZNF799, ZNF804A, ZNF81, ZNF829, ZNF830, ZNF831, ZNF84, ZNF845, ZNF91, ZNRF3, ZRANB2, ZSCAN25, ZSCAN26, ZXDA

Column: aau4139_Table_S2.xlsx-CMCFinalOut-Unnamed_53
Caption: Table S2
Genes (1831): AAMP, ABCA1, ABCA3, ABCB10, ABCC12, ABCE1, ABCF1, ABCG1, ABHD2, ABHD3, ABLIM2, ABRA, ABRAXAS2, ACAA2, ACBD7, ACE, ACOX1, ACP2, ACSL6, ACTG1, ACTR10, ACTR2, ACYP2, ADAMTSL2, ADCY1, ADGRA1, ADGRA3, ADGRG1, ADIPOR1, ADO, ADORA1, AFAP1L2, AFMID, AGAP1, AGAP3, AGO2, AGPAT1, AGPAT5, AHCYL2, AHNAK, AIDA, AIMP1, AJM1, AK4, AKTIP, ALCAM, ALDH1L1, ALDH7A1, ALG2, ALG8, ALKBH2, AMT, AMZ2, ANGEL2, ANGPT1, ANK3, ANKFY1, ANKLE2, ANKRD13B, ANKRD31, ANKRD52, ANXA6, ANXA7, AOPEP, AP1AR, AP1S2, AP2A1, AP2A2, AP3M1, AP3S1, AP5Z1, APAF1, APBB2, API5, APLF, APOL6, APOLD1, APOOL, APP, AQP4, ARF1, ARF4, ARFIP2, ARGLU1, ARHGAP19, ARHGAP35, ARHGDIG, ARHGEF12, ARHGEF25, ARHGEF37, ARHGEF4, ARID2, ARID5B, ARIH1, ARK2C, ARK2N, ARL10, ARL14EP, ARL5B, ARL6IP1, ARL6IP6, ARL8B, ARLN, ARMC10, ARNT2, ARPC1A, ARPC2, ARPC5, ARPP19, ASAP1, ASAP2, ASB8, ASCC1, ASPHD2, ASPNAT, ATF4, ATG3, ATL3, ATP1A1, ATP2A2, ATP2B2, ATP5F1A, ATP5F1C, ATP5MC3, ATP5MF, ATP5MK, ATP6V0E2, ATP6V1C1, ATP6V1E1, ATP6V1G2, ATP8A2, ATR, ATXN10, ATXN7L3B, AXL, B3GALNT1, B3GNT2, B4GAT1, BACE1, BACH1, BAG5, BBIP1, BCAP31, BCAR3, BCL11A, BCL2L1, BCOR, BDP1, BEX2, BEX3, BHLHE41, BICDL1, BLCAP, BLTP1, BMI1, BMPR2, BNIP2, BOC, BOD1, BOK, BPTF, BRCC3, BRD3, BRD7, BRSK2, BSG, BSN, BTBD10, BTBD9, BTG1, BTRC, C11orf87, C14orf119, C1S, C1orf115, C1orf122, C2orf72, C2orf80, C3orf62, C3orf70, C4orf50, C5orf24, C6orf120, C8orf34, C9orf72, CABP1, CACNA1B, CACNB2, CACNB4, CADM2, CADM3, CALHM5, CALM2, CALM3, CALR, CAMK1D, CAMK2G, CAMK2N1, CAMKV, CAND1, CANT1, CAPN10, CARNMT1, CASP1, CASP3, CBR1, CBR4, CC2D1A, CCDC117, CCDC138, CCDC149, CCDC159, CCDC43, CCDC69, CCDC7, CCDC71L, CCDC97, CCDC9B, CCM2, CCNA1, CCND1, CCNE2, CCNH, CCNL2, CCSER1, CCT2, CCT3, CCT6A, CCT8, CD163, CD2AP, CD320, CD34, CD47, CDC42BPB, CDC42EP4, CDC42SE1, CDC42SE2, CDH12, CDH2, CDK5R1, CDR2, CEBPB, CELF5, CELSR2, CENATAC, CEP112, CEP120, CEP44, CERS1, CES4A, CFAP298, CFAP90, CFAP97, CFL2, CGGBP1, CHAMP1, CHCHD6, CHCHD7, CHD2, CHEK1, CHIC1, CHID1, CHKA, CHRNB1, CHST11, CHST6, CIBAR1, CIMAP3, CIPC, CKB, CKMT2, CLOCK, CLSTN3, CLTB, CMPK1, CMTM4, CMTR2, CNDP1, CNIH2, CNIH3, CNOT12, CNOT9, CNP, CNST, CNTN2, CNTN4, CNTNAP5, COA5, COG3, COG8, COL1A2, COL22A1, COL5A2, COLEC12, COPG1, COPRS, COPS2, COPS4, COPS6, COPS8, COQ4, CORO6, COX17, COX5B, COX6C, COX7A1, COX7C, CPEB1, CPLX1, CPNE4, CPT2, CRACDL, CRIP2, CRTAP, CRYZL1, CSAD, CSGALNACT2, CSNK1D, CSRNP3, CSTB, CTBP1, CTDNEP1, CTDSP1, CTNNA3, CTNNB1, CUL4A, CUX1, CWC22, CWC27, CXXC5, CYB5R2, CYC1, CYCS, CYGB, CYP4F11, CYRIA, DAD1, DAG1, DAPK1, DBNDD2, DCAF12L2, DCAF16, DCAF7, DCC, DCLK2, DCLK3, DCLRE1A, DCP2, DCPH1, DCTN1, DCTN5, DCUN1D3, DDAH1, DDB1, DDOST, DDX23, DDX3X, DDX42, DEF8, DEGS1, DENND11, DENND2A, DENND4A, DENND5A, DENR, DGKB, DGKZ, DHCR7, DHRS3, DHX30, DIAPH3, DIP2A, DIPK1B, DIPK2A, DIRAS1, DLG2, DLG4, DLGAP1, DMD, DMTF1, DNAAF2, DNAJB14, DNAJB2, DNAJB4, DNAJB5, DNAJB9, DNAJC13, DNAJC21, DNER, DNM3, DOCK10, DOCK5, DPAGT1, DPP4, DPY19L1, DPY19L3, DPY30, DPYD, DRAP1, DRD1, DTX3, DUSP7, DVL3, DYNC1H1, DYNC1I1, DYNLL2, DZIP3, EAF1, EBAG9, ECI1, ECPAS, EDC3, EDIL3, EEF2, EFCAB14, EFNA1, EGFL7, EGFR, EHMT2, EI24, EID1, EID2, EID2B, EIF1, EIF1AD, EIF2A, EIF2AK3, EIF2B5, EIF3H, EIF3M, EIF4A2, EIF4EBP2, EIF5A2, ELAVL4, ELFN2, ELOVL6, ELOVL7, ELP2, EMC7, EML6, EMP3, ENHO, ENSA, ENTPD4, ENTPD6, ENTREP3, EP400, EPS8, ERBB2, ERC2, ERCC6L2, ERVK3-1, ESRRA, ESRRG, ETFA, ETS2, ETV5, ETV6, EVL, EWSR1, EXOC4, EXOC6, EXOC6B, EXOG, EXT2, EXTL1, EXTL2, FAF1, FAM131B, FAM149B1, FAM161A, FAM161B, FAM162B, FAM169A, FAM171A1, FAM171B, FAM216A, FAM217B, FAM241B, FAM50B, FAM8A1, FAM91A1, FAR1, FARSA, FASTKD1, FAT3, FAU, FBXL13, FBXL2, FBXO34, FBXO41, FBXW5, FCHO2, FEM1C, FER, FGD4, FGF13, FGGY, FIBP, FICD, FITM2, FKBP2, FLCN, FLI1, FLRT2, FLT3, FMC1, FNDC5, FNTA, FOCAD, FOXJ3, FOXN2, FOXO4, FOXP1, FRMD3, FRRS1L, FTH1, FUBP1, FUCA1, FUNDC2, FURIN, FUT9, FXYD6, FZD4, G3BP1, G6PC3, G6PD, GABBR1, GABRA5, GABRB2, GABRB3, GABRD, GAD2, GADD45GIP1, GAK, GALNT1, GALNT14, GALNTL6, GAN, GAPDH, GAREM2, GAS1, GATD1, GATD3, GCNT1, GDI1, GEMIN6, GET3, GHITM, GIGYF2, GIMAP7, GJB1, GK5, GKAP1, GLOD4, GMFB, GMPS, GNB2, GNG2, GNG7, GNL1, GNL2, GNS, GOLGA7B, GOLM2, GORASP1, GPANK1, GPHN, GPHRA, GPLD1, GPN1, GPR151, GPR162, GPR173, GPR180, GPR22, GPR37L1, GPR61, GPRASP1, GPRASP3, GPRC5B, GPRC5C, GPRIN1, GPX3, GPX4, GRAMD2B, GRB2, GRIA1, GRIA4, GRID2, GRIK2, GRIK3, GRIK4, GRINA, GRIP2, GRK2, GRM1, GRM3, GRM5, GSG1L, GSN, GSPT2, GSTM1, GTF2A1, GTF2E2, GTF2IRD2B, GTF3C6, H1-10, H2AC20, H2AC25, H2BC12, H2BC18, H3C4, H4C11, HACD2, HADH, HAPLN2, HARS2, HAX1, HCN1, HDAC11, HDGF, HDGFL2, HDGFL3, HDIP1, HELZ, HEPACAM, HIBCH, HIGD1A, HINFP, HINT1, HIPK1, HLA-DPA1, HLA-E, HMGB1, HMGB2, HMGN1, HMGN2, HMGN4, HMGXB3, HNRNPA0, HNRNPAB, HNRNPD, HNRNPF, HNRNPH1, HNRNPLL, HNRNPU, HOMER1, HOPX, HPS3, HSD11B1L, HSD17B12, HSD17B4, HSP90B1, HSPA13, HSPA14, HSPA1A, HSPA4, HSPA4L, HSPB3, HSPD1, HSPH1, HTR1A, HTRA1, HUNK, HUS1, IARS1, ICE1, IDH3A, IER2, IER3IP1, IFITM1, IFT70B, IGF1R, IGFBP6, IGSF8, IK, IL34, ILK, ILRUN, IMP3, IMPDH2, INF2, INIP, INKA1, INKA2, INO80, INSYN1, INSYN2A, INTS1, INTS14, INTS6L, INTU, IP6K1, IP6K3, IPMK, IPO7, IPO8, IPO9, IRAK1, IRF2BP1, IRF2BP2, IRS1, ISLR2, IST1, ITGA1, ITGB1, ITM2B, ITPKA, ITPR1, IVNS1ABP, JAKMIP2, JDP2, JMY, JOSD2, JTB, JUN, JUNB, KAT5, KAT7, KAZN, KBTBD2, KBTBD3, KCMF1, KCNA2, KCNA3, KCNB2, KCND2, KCND3, KCNG2, KCNG3, KCNH1, KCNH7, KCNIP4, KCNJ3, KCNJ6, KCNK12, KCNK3, KCNK9, KCNMA1, KCNQ3, KCNQ5, KCNS2, KCNS3, KCNV1, KCTD2, KCTD4, KCTD6, KDELR2, KDM1B, KDM2A, KIAA0232, KIAA0753, KIAA1143, KIF19, KIF26B, KIF5C, KIFBP, KLC2, KLF13, KLHDC10, KLHL14, KLHL15, KLHL26, KLHL27, KLHL3, KLHL36, KLHL9, KLK7, KPNA4, KPNA5, KPNB1, KRABD4, KREMEN1, KRT10, KRT222, KSR2, KYAT1, L1CAM, L3MBTL1, LAMB3, LAMP1, LASP1NB, LBR, LCNL1, LCORL, LDB1, LDB2, LDOC1, LEMD3, LENG8, LETM1, LGR4, LINGO2, LIX1, LMBRD1, LMBRD2, LONRF1, LONRF2, LPL, LRATD1, LRBA, LRFN4, LRIF1, LRIG2, LRP10, LRP12, LRP4, LRPPRC, LRRC28, LRRC4, LRRC49, LRRC58, LRRC8D, LRRN1, LRRTM3, LRSAM1, LSM12, LSM14A, LTBP3, LTN1, LUZP1, LY6E, LYNX1, LZTFL1, MACIR, MACO1, MACROD1, MAF, MAF1, MAFG, MAGED1, MAGI2, MAGOH, MAML1, MAN1A2, MAN2A2, MAP2K1, MAP4K2, MAP6, MAP7D2, MAPK11, MAPK1IP1L, MAPK4, MAPK8IP3, MAPKAP1, MAPT, MARCHF5, MARCHF6, MARCHF8, MARCHF9, MBD6, MBNL1, MBP, MBTPS1, MCL1, MCM3AP, MCRIP2, MCTP1, MCTS1, MDH2, MDP1, ME3, MEAF6, MED10, MEMO1, METTL14, MEX3D, MFAP1, MFF, MFSD8, MGA, MGAT1, MIB2, MICAL2, MICOS10, MICOS13, MIEN1, MIF, MIGA1, MIPOL1, MISO1, MLLT11, MMADHC, MMP16, MMS19, MN1, MNS1, MOAP1, MOBP, MOG, MORF4L1, MORN4, MPHOSPH8, MRFAP1L1, MRPL14, MRPL20, MRPL24, MRPL33, MRPL36, MRPL54, MRPS16, MRPS23, MRPS28, MRPS6, MSANTD4, MSL1, MSL2, MSRB2, MSRB3, MT1F, MT1M, MT1X, MTA2, MTCL1, MTMR12, MTRES1, MTRR, MTURN, MTX3, MXRA7, MYH11, MYO15B, MYO5A, MZT1, NAA15, NAA30, NAALADL2, NACC1, NACC2, NADSYN1, NAE1, NAP1L2, NAPG, NARF, NBDY, NBEA, NBR1, NCAM1, NCAM2, NCAPD3, NCAPG2, NCBP1, NCOR2, NCSTN, NDNF, NDST3, NDUFA5, NDUFAF2, NDUFAF6, NDUFAF8, NDUFB10, NDUFB6, NDUFS2, NDUFS3, NDUFS4, NDUFS5, NDUFV1, NECTIN3, NEGR1, NEK3, NELL1, NEMP2, NETO1, NETO2, NEURL1B, NEUROD6, NF1, NFASC, NFKBIL1, NFS1, NHS, NHSL2, NICN1, NIPSNAP3B, NKAPD1, NKIRAS1, NKRF, NLGN2, NLGN4X, NMT1, NOC3L, NOLC1, NOP9, NOTCH2, NPEPPS, NPHP1, NPM2, NPTN, NPTX1, NPTXR, NR1H2, NR2F1, NR4A2, NR6A1, NRG1, NRG3, NRGN, NRIP1, NRIP3, NRXN1, NSD1, NSD3, NSG2, NSMCE1, NSMF, NTMT1, NTNG2, NTRK3, NUDT22, NUDT6, NUPR1, NUS1, NXPE3, NXPH3, OBSCN, OGA, OGFOD3, OLFML2A, OLIG2, OMG, OPA1, OPCML, ORMDL3, OS9, OSTF1, OTOS, OVCH1, OXNAD1, P4HB, P4HTM, PA2G4, PACRGL, PACSIN3, PAFAH1B2, PAK2, PAN2, PANK1, PAQR3, PARL, PARP8, PAXBP1, PBXIP1, PC, PCBP1, PCCA, PCDH1, PCDH19, PCDH7, PCDH9, PCF11, PCGF3, PCGF5, PCNX3, PCSK1, PCYOX1L, PDCD6, PDCD6IP, PDE12, PDE2A, PDE4DIP, PDHB, PDIA3, PDZD8, PEG10, PELI3, PEX11B, PEX19, PEX2, PEX5, PFDN6, PFKFB3, PFKM, PGAM1, PGAM5, PGAP3, PGAP4, PGBD4, PGBD5, PGRMC2, PHB1, PHB2, PHYHIP, PHYHIPL, PIF1, PIGA, PIGP, PIK3CA, PIK3R4, PIM3, PIP5K1A, PIP5K1C, PITPNB, PJA1, PJA2, PKIA, PKIG, PLBD2, PLCD3, PLEKHG5, PLEKHM2, PLIN4, PLPBP, PLSCR1, PLXNB3, PMF1, PMPCA, PNMA1, PNMA8A, PNRC1, PNRC2, POLD4, POLE3, POLG, POLR2A, POLR2H, POLR2K, POMGNT2, POMP, POP7, PPARA, PPARGC1B, PPFIA2, PPFIA3, PPFIA4, PPIA, PPIB, PPIL6, PPIP5K1, PPM1D, PPM1K, PPP1CC, PPP1R14C, PPP1R15B, PPP1R3E, PPP2R2D, PPP4R2, PPTC7, PRAF2, PRDX3, PRELID1, PREPL, PRKAA2, PRKACB, PRKAG1, PRKAR1B, PRKCB, PRKCE, PRKG1, PRMT2, PRNP, PRPF8, PRPS1, PRR13, PRR14L, PRRC2A, PRRT2, PRSS35, PSAP, PSENEN, PSIP1, PSMB6, PSMD1, PSMD12, PSMD2, PSME3, PTCHD4, PTDSS1, PTEN, PTER, PTGDR2, PTGES2, PTGR3, PTH2R, PTP4A2, PTPN11, PTPRJ, PTPRN2, PTPRO, PUM1, PURB, PWWP2B, PWWP3B, PXK, PYDC1, PYGO1, PYURF, R3HDM2, RAB11B, RAB11FIP4, RAB15, RAB31, RAB39A, RAB39B, RAB3C, RAB40C, RAB8B, RABL3, RABL6, RAC1, RACK1, RAD21, RAD51AP2, RAD54L2, RAF1, RALB, RALGAPA2, RALGAPB, RALGDS, RALGPS1, RAN, RANBP2, RANBP3L, RANBP6, RAPGEF5, RAPH1, RASA2, RASGEF1A, RAVER2, RBBP4, RBFOX3, RBIS, RBM26, RBM33, RBM45, RBMX, RBMXL1, RBPJ, RCAN1, RCAN2, RCHY1, REPIN1, REPS1, REPS2, RER1, RFX7, RGL1, RGS14, RGS4, RHBDD1, RHBDL3, RHNO1, RHOBTB3, RHOQ, RLIG1, RNASEK, RND1, RNF111, RNF145, RNF149, RNF150, RNF168, RNF181, RNF187, RNF220, RNF34, RNF41, RNF44, RNPC3, RNPS1, ROM1, RORB, RPE, RPL15, RPL35A, RPL41, RPN1, RPP25, RPP30, RPRD2, RPRM, RPS24, RPS27, RPS29, RPS6KA3, RPS6KC1, RPS7, RPSA, RRAGA, RRP1B, RRS1, RSBN1L, RTL1, RTL6, RTN1, RTN3, RTN4RL1, RUNDC1, RUSF1, RYBP, RYR2, S100A6, S100B, S1PR5, SACM1L, SACS, SAE1, SALL3, SAMD9, SAMTOR, SAP18, SAP30, SAP30L, SAPCD2, SAR1B, SART1, SATB1, SCAI, SCAMP5, SCARA3, SCCPDH, SCN1A, SCN3B, SCN4B, SCN8A, SCOC, SCRN1, SDC2, SDCBP, SEC13, SEC16A, SEC24D, SEC31A, SECISBP2L, SELENOF, SELENOH, SELENOM, SELENOP, SELENOW, SEMA3D, SEMA3E, SEMA4B, SEMA4F, SEMA6B, SENP2, SEPTIN11, SEPTIN8, SEPTIN9, SERF2, SERGEF, SERINC3, SERP1, SERPINH1, SERPINI1, SERTAD2, SERTM1, SETD5, SEZ6L2, SF1, SFXN1, SGCD, SGTB, SH2B1, SHC4, SHISA5, SHISA7, SIPA1L1, SLAIN1, SLC10A5, SLC16A2, SLC16A9, SLC22A10, SLC22A15, SLC22A24, SLC22A25, SLC22A5, SLC25A18, SLC25A20, SLC25A25, SLC25A33, SLC25A46, SLC25A6, SLC2A5, SLC30A5, SLC33A1, SLC33A2, SLC35B2, SLC35C1, SLC35E3, SLC35F1, SLC35F3, SLC35F6, SLC35G2, SLC38A11, SLC39A10, SLC39A8, SLC3A2, SLC41A2, SLC45A1, SLC48A1, SLC49A4, SLC5A3, SLC60A1, SLC60A2, SLC68A1, SLC6A17, SLC6A20, SLC71A1, SLC9A6, SLC9A9, SLIT1, SLIT2, SLIT3, SLITRK1, SLITRK2, SLITRK5, SMAD2, SMAD3, SMAD4, SMAP1, SMG8, SMIM10L2B, SMIM15, SMIM18, SMIM26, SMIM29, SMIM30, SMU1, SMURF1, SNN, SNRPE, SNX12, SNX27, SNX30, SORBS2, SORT1, SOSTDC1, SP1, SP3, SPACA6, SPATA2, SPINDOC, SPIRE2, SPNS2, SPOUT1, SPPL3, SPRED1, SPRED2, SPRY3, SPRYD3, SPTBN2, SPTSSB, SPTY2D1, SRP68, SRP72, SRRM2, SRRM3, SRSF1, SRSF2, SRSF7, SSBP3, SSH2, SSNA1, ST6GAL2, ST6GALNAC6, ST8SIA3, STARD4, STARD9, STAT3, STAT4, STK32B, STK38L, STK39, STK40, STMN3, STOML2, STT3A, STT3B, STUM, STX6, STXBP5L, SUCLG1, SUMO2, SUN1, SUOX, SUPV3L1, SV2B, SVIP, SVOP, SYCP2, SYN2, SYNGAP1, SYNGR3, SYNJ1, SYNPO, SYNPR, SYS1, SYT3, SZT2, TAC3, TAF1, TAF13, TAF7, TAFA1, TAFA2, TAFA5, TALDO1, TANC2, TAOK1, TAPBP, TAPT1, TATDN2, TBC1D16, TBCA, TBKBP1, TBL1XR1, TCAIM, TCEA1, TCEAL1, TCEAL3, TCEAL8, TCEAL9, TCHP, TCIM, TCP11L1, TCTN1, TCTN3, TDRP, TECPR1, TENM2, TERF1, TERF2IP, TEX10, TEX261, TEX9, TFDP1, TGFBRAP1, TGIF1, TGOLN2, THAP4, THAP5, THAP9, THBD, THOP1, THY1, TIPE1, TK2, TLCD4, TLE1, TLK1, TM2D3, TM4SF18, TM6SF1, TMCC1, TMCO1, TMED10, TMED7, TMEM100, TMEM123, TMEM126B, TMEM127, TMEM141, TMEM144, TMEM151B, TMEM158, TMEM167B, TMEM170A, TMEM170B, TMEM176B, TMEM178B, TMEM18, TMEM181, TMEM200A, TMEM200C, TMEM203, TMEM229A, TMEM237, TMEM256, TMEM263, TMEM41A, TMEM53, TMEM63C, TMEM68, TMEM69, TMF1, TMSB15B, TMT1A, TMTC1, TMX3, TMX4, TNIK, TNNT2, TNRC18, TOMM40, TOMM5, TOMM7, TOMM70, TOP1, TOPBP1, TOR1AIP2, TP53RK, TPCN1, TPK1, TPM2, TPRA1, TPRG1, TPRG1L, TPRN, TPST1, TRANK1, TRAPPC5, TRIAP1, TRIB1, TRIM27, TRIM36, TRIM44, TRIM46, TRIM69, TRIM8, TRNP1, TRPC6, TRPM2, TRUB1, TSC22D3, TSC22D4, TSHZ1, TSNARE1, TSPAN7, TSPYL2, TSPYL4, TSPYL5, TTBK1, TTC9B, TTC9C, TTLL11, TTLL3, TTYH3, TUBA1A, TUBB, TUBB4B, TUFM, TWF1, TXNRD1, TYW2, UBA1, UBA3, UBAP1L, UBE2D2, UBE2E2, UBE2H, UBE2N, UBE2O, UBE2V2, UBE3D, UBQLN2, UBQLN4, UBR1, UBR3, UBXN10, UBXN2B, UBXN7, UCK2, UHMK1, UPF3A, UPP1, UQCR10, UQCRFS1, UQCRQ, URM1, USP19, USP3, USP32, USP39, USP47, USP54, USP7, UTP25, VAMP7, VBP1, VCP, VCPIP1, VDAC1, VDAC2, VKORC1, VMA12, VMA21, VMA22, VPS13A, VPS26B, VPS37B, VPS37D, VPS52, VPS8, VSTM2A, VWA1, VXN, WASF2, WASHC2C, WASHC4, WBP4, WDFY3, WDHD1, WDR19, WDR33, WDR43, WDR45B, WDR83OS, WDR86, WIPI2, WNK3, WNT10B, WNT9A, WSB2, WTAP, XKR4, XPNPEP1, XPO6, XPOT, XPR1, XRCC6, YIF1A, YIF1B, YTHDF1, YTHDF2, YWHAH, YWHAZ, ZBED1, ZBED11, ZBED5, ZBTB10, ZBTB14, ZBTB18, ZBTB21, ZBTB22, ZBTB34, ZBTB38, ZBTB40, ZBTB44, ZBTB46, ZBTB47, ZBTB6, ZBTB7A, ZBTB7B, ZC3H18, ZC3H6, ZCCHC14, ZCCHC18, ZDHHC17, ZDHHC20, ZDHHC22, ZDHHC9, ZEB1, ZEB2, ZFP1, ZFP14, ZFP2, ZFP57, ZFP69B, ZFYVE19, ZFYVE27, ZFYVE28, ZIK1, ZKSCAN2, ZMYM4, ZNF136, ZNF148, ZNF160, ZNF18, ZNF236, ZNF254, ZNF273, ZNF287, ZNF316, ZNF32, ZNF326, ZNF33A, ZNF35, ZNF382, ZNF385A, ZNF398, ZNF417, ZNF420, ZNF43, ZNF433, ZNF44, ZNF440, ZNF445, ZNF45, ZNF454, ZNF470, ZNF483, ZNF487, ZNF493, ZNF507, ZNF513, ZNF518A, ZNF521, ZNF540, ZNF544, ZNF546, ZNF558, ZNF561, ZNF573, ZNF583, ZNF594, ZNF596, ZNF605, ZNF608, ZNF611, ZNF614, ZNF615, ZNF627, ZNF652, ZNF660, ZNF662, ZNF664, ZNF672, ZNF674, ZNF675, ZNF689, ZNF704, ZNF721, ZNF737, ZNF75D, ZNF768, ZNF770, ZNF780B, ZNF782, ZNF789, ZNF791, ZNF792, ZNF805, ZNF836, ZNF84, ZNF844, ZNF853, ZNRF2, ZSWIM8, ZXDA, ZXDB
